Paper: PMC11353326
Gene lists read by software from the paper's tables and supplementary files (Rummagene). Names were converted to human gene symbols, whatever the organism studied; row order is not kept.

Column: genes-15-01082.nxml-Table_4-Candidate_Gene
Genes (8): CNTNAP2, GABRB3, JARID2, NLGN4X, NRXN1, PRKN, SHANK3, UBE3A
